Source: Rummagene, which extracts columns of genes from supplementary tables. Genes are given as human symbols even where the study used another organism, and not in the table's order.

Genes (20): ABCC2, ADRA1B, CAMK2A, CAMK2B, CHRM1, CHRM4, CHRM5, DRD5, GRIN1, GRIN2A, GRIN2B, GRIN2C, GRIN2D, GRIN3A, HTR1A, HTR2C, HTR5A, OPRD1, OPRK1, PRKCZ
Column: 41467_2018_Article_7239.nxml--Predicted_target_gene
Caption: Methods section on “Compound analysis based on experimental data”. Overall predictions were available for **1**  Systematic analysis of the links between neurochemical components and predicted targetsABCC2GRIN2AGRIN3ACHRM1CHRM4CHRM5HTR1AHTR2CHTR5ACAMK2ACAMK2BGRIN1GRIN2BGRIN2CGRIN2DPRKCZDRD5OPRD1OPRK1ADRA1B

Paper: PMC6224407
